Paper: PMC12152348
Gene lists read by software from the paper's tables and supplementary files (Rummagene). Names were converted to human gene symbols, whatever the organism studied; row order is not kept.

Column: mmc2.xlsx-BFDR-01-Gene_Symbol
Genes (196): AARS1 ABI2 AKAP10 AKAP13 AMOTL1 ANGEL2 ANK2 ARHGAP12 ARHGAP17 ARHGAP32 ARHGAP4 ARHGEF10 ARHGEF16 ARID1A ARID3B ARNT BAIAP2L1 BRAT1 BTAF1 C9orf78 CBL CCDC9 CDK11B CDK7 CGN CHD1L CHTF18 CLASRP CLIP1 CNOT6L COPS8 CPSF1 CPSF2 CPSF3 CRACD CRIP1 CROCC CSTF2 CUL5 DDHD1 DDX1 DDX43 DFFA DHPS DHX38 DMXL2 DNAJC17 DNMBP DOCK6 DPH5 DYNC1LI2 EIF4ENIF1 EPN2 ERRFI1 ESS2 EXO5 EXOC4 FAM135A FGD1 FHOD1 FIGNL1 FIP1L1 FOCAD GAGE2D GGA3 GIGYF1 GNPDA1 GPALPP1 GPI GPKOW GRIPAP1 GSPT2 GTF2E1 GTF2F2 HDAC9 HDGF HOOK3 HSPA1L INPPL1 INTS1 INTS10 INTS11 INTS4 IRF2BP2 ITSN1 JMJD6 KATNAL1 KDM5C LCA5 LEO1 LIN9 LSG1 MAPT MCRIP1 MED12 MED17 MED27 NANS NBAS NEDD4 NELFA NFRKB NHSL1 NLRP2 NUDCD1 OTUD4 PCYT1A PDIA4 PEX1 PFDN1 PHKB PIH1D1 PLEKHG1 PLEKHG4 PMS2 POP4 PPID PPP1R8 PPP4R3B PRKRA PRMT1 PROCR PRPF40B PSMA1 PSMA5 PSMB2 PTPN12 RBM10 RBM12 RBM20 RBM26 RBM5 RBM6 RBM7 RDX RNF214 RPP25 RPS6KA1 RPS6KB1 RSRC2 RTCB RTF1 RUFY3 SART3 SAV1 SCFD2 SEPHS1 SEPTIN5 SF3B4 SH3GL1 SH3PXD2B SHCBP1 SIPA1 SMG8 SNCB SNX7 SNX9 STAMBP STRN TADA3 TAF6L TANGO6 TASOR TBC1D5 TBC1D8B TCERG1 TDRD3 THRAP3 TLK1 TMSB4X TNPO2 TOP3B TPM2 TSLIG2 TSLIG3A TSN TXNDC12 TXNRD1 UBE2V2 UBR1 UEVLD UGGT1 USO1 USP15 USP28 VCPIP1 VIPAS39 VPS33B WBP4 WDHD1 WDR26 WDR33 WDR45 YAP1 YEATS2 ZCCHC8
